Paper: PMC11025443
Source: Rummagene, which extracts columns of genes from supplementary tables. Genes are given as human symbols even where the study used another organism, and not in the table's order.

Column: sj-docx-1-tam-10.1177_17588359241245283.docx-0-Gene_name
Genes (10): ATM, BRCA2, CDKN1B, CHEK2, CREBBP, CSF1R, EGFR, PIK3CB, PPP2R1A, SETD2
